Paper: PMC13678174
Source: Rummagene, which extracts columns of genes from supplementary tables. Genes are given as human symbols even where the study used another organism, and not in the table's order.

Column: v1.xml-Table_1-Proteins
Genes (6): CD8A, DSCAML1, NECTIN1, LAG3, LGR5, ALCAM
